Gene lists read by software from the paper's tables and supplementary files (Rummagene). Names were converted to human gene symbols, whatever the organism studied; row order is not kept.

Genes (192): RRAD, SELE, RGS1, WEE1, REN, ITPRIP, FCGBP, ACTG2, GADD45G, DEPP1, SIK1, TUFT1, CCL3L1, PHLDA1, RASD1, NR4A1, HBA1, ERN1, ADAMTS1, TENT5B, DDIT3, JUN, TNFAIP3, SLPI, ADM, ZFP36L2, CEBPD, IRF2BP2, SLC12A1, PDK4, KLF6, HSPA8, C1S, RHOB, DEDD2, MIDN, SGK1, ID2, NEDD9, NFKBIZ, ANXA1, DNAJA1, BTG2, LIPT1, MCL1, HSP90AA1, DNAJB1, TIPARP, ZFP36L1, LDLR, TIMP1, ZC3H12A, PER2, CEBPB, RND3, CDKN1A, TAGLN, COL3A1, MYADM, TCIM, COL6A3, HSPA6, CITED2, FOSB, CYP1B1, TOB1, RGCC, SERPINH1, SERPINE1, IGLL1, FBLN1, IRF1, C1QB, ZFP36, JUNB, CD163, ZNF165, AKR1B1, GDF15, CCNL1, CKS2, PPP1R15A, RANBP6, S100A4, C2CD4B, DUSP5, ACTA2, CCL3, PLAUR, KIAA1143, CHORDC1, TRIB1, ALOX5AP, RCAN1, TSPYL2, IL6, IER3, HSPD1, CCN1, CD69, DUSP6, PROM1, RGS2, SOCS3, MXD1, CXCL8, RGS16, CXCL2, HSPB1, KLF10, ANKRD37, TSC22D1, HBB, SLC25A25, FOS, CD83, A2M, HSPA1B, CPVL, HSP90AB1, JUND, NUAK2, SERPINA3, DNAJB4, KLF4, TSC22D2, GLA, SLC2A3, DDIT4L, HSPH1, IER5, MOXD1, PTGS2, KLF2, MYH11, SRF, NFIL3, CREB5, PVALB, ERRFI1, HBA2, CCL3L3, SERTAD1, TSPAN8, CXCL1, EGR1, ATF3, NFKBIA, BAG3, CCL2, SLC20A1, TPM2, FAM53C, PMAIP1, ELF3, IFRD1, C7, H2AC18, TGFBI, CLK1, MYLIP, BHLHE40, C1QC, AEBP1, TGIF1, HBEGF, CSRNP1, ELOVL1, DNAJA4, APOLD1, HSPA1A, EGR2, NR4A2, GADD45A, GEM, LEAP2, NCOA7, MYC, MMP7, MTMR14, BRD2, CCL4L2, CPE, IER2, ZFAND2A, CPAP, DUSP1, PIM1, CLDN10, RIPK4, GADD45B, MAFF
Column: Table_1.xlsx-Sheet1-SupplementaryTable_1_Differentially_expressed_genes_of_pre-_and_post-reperfusion_samples_in_GSE43974

Paper: PMC10940334
